Paper: PMC9169374
Source: Rummagene, which extracts columns of genes from supplementary tables. Genes are given as human symbols even where the study used another organism, and not in the table's order.

Column: thnov12p4127s3.xlsx-Table_S6-ANGIOGENESIS
Caption: Supplementary table 6  Click here for additional data file
Genes (47): ACVRL1, AGGF1, AMOT, ANG, ANGPTL3, ANGPTL4, BTG1, C1GALT1, CANX, CDH13, CHRNA7, COL4A2, COL4A3, CXCL8, EGF, EMCN, EPGN, ERAP1, FOXO4, HTATIP2, IL17F, IL18, MYH9, NF1, NOTCH4, NPPB, NPR1, NUCLEOLIN, PF4, PLG, PML, PROK2, RHOB, RNH1, ROBO4, RUNX1, SCG2, SERPINF1, SHH, SPHK1, SPINK5, STAB1, TGFB2, THY1, TNFSF12, TNNI3, VEGFA
